Source: Rummagene, which extracts columns of genes from supplementary tables. Genes are given as human symbols even where the study used another organism, and not in the table's order.

Genes (6): ATP5PF, F2, F3, F5, F7, F8
Column: IDRD_29_2126028.nxml--Formula
Caption: where the flask covered with aluminum foil to protect the components from light degradation (**Table 1**)  Experimental design outcomes and assessed responses of RSV-loaded PEMLs via 23 full factorial experimentalF1F2F3F4F5F6F7F8

Paper: PMC9543103
